Paper: PMC9377104
Gene lists read by software from the paper's tables and supplementary files (Rummagene). Names were converted to human gene symbols, whatever the organism studied; row order is not kept.

Column: 12917_2022_Article_3400.nxml--Group
Caption: In Table **1**  Effect of low and high doses of metal nanocomposite on body weight (g) (Mean ± SE) n = 5G1G2G3G4G5G6
Genes (5): BAG6 C6orf47 CLIC1 GPANK1 PRB3
